Paper: PMC5044845
Gene lists read by software from the paper's tables and supplementary files (Rummagene). Names were converted to human gene symbols, whatever the organism studied; row order is not kept.

Column: JVI.00661-16_zjv999182031sd1.xls-Sheet1-Gene_Name
Caption: Supplemental material
Genes (146): GNG12 SLC25A5 TUBB4B GNB2 CRKL SFXN1 PDIA6 AMOT FLOT2 MYH10 CANX HSPD1 ATP5PO NUP205 LETM1 TMX1 EEF2 CAD ATP5PB DNAJA2 HSPH1 CHCHD3 RPN2 NOMO2 KIF14 HSPA4 ATP1A1 DNAJA1 HDAC6 HSPA8 INA RPS3 ATP1B3 HSP90AA1 PRKDC KPNB1 FLNA TCP1 TIMM50 NPM1 HSP90B1 CCT5 EEF1A1 EBP RPN1 LRPPRC DSP RPL38 CCT8 PHB1 EIF4A2 ATP5F1B TJP1 TPM3 GNAI3 PCYOX1 NNT APMAP TXN RAB1B HAX1 PCM1 CTPS1 GNA11 VIM JUP NDUFS8 TUBB TOMM70 RPS16 TOMM22 PABPC1 CYB5B ATP5F1C HSPA5 LDHB MYL6 PHB2 NDUFS3 ATP2A2 ANXA5 FASN PARK7 SSR4 MYH9 ACTG1 H2AC11 ENO1 RAB11A RAB10 CGN TP53 C1QBP FLOT1 CSE1L UQCRC2 YWHAE TUFM DHX9 CCT6A SPTBN1 SPECC1L HSP90AB1 MIF IRS4 SLC25A13 NEFM CCT2 MT-CO2 HNRNPC STIP1 HNRNPK HADHA PHGDH CTNNA1 DDOST MYO1C CCT4 ATAD3A CTNND1 HSPA1A RPL11 MYO1B UQCRC1 CAPZA1 GNB4 SLC1A5 RPLP0 ACTC1 ATP5F1A HNRNPH1 HNRNPU BSG VDAC1 HSPA9 DSG2 VDAC2 HNRNPA2B1 CLTC SLC25A6 IPO5 CCT7 BCAP31 SRPRB CTNNB1 SLC3A2
